Paper: PMC11060744
Gene lists read by software from the paper's tables and supplementary files (Rummagene). Names were converted to human gene symbols, whatever the organism studied; row order is not kept.

Column: jci-134-173537-s204.xlsx-A_Human_GPCR_DRG_array-Hsap
Genes (246): ACKR4 ACKR5 ACVR1 ACVR1B ACVR1C ACVR2A ACVR2B ACVRL1 ADCYAP1R1 ADORA1 ADORA2A ADORA2B ADORA3 ADRA1A ADRA1B ADRA1D ADRA2A ADRA2B ADRA2C ADRB1 ADRB3 AGTR1 AGTR2 ANTXR1 ANTXR2 APLNR AVPR1A AVPR1B AVPR2 BDKRB1 BDKRB2 BRS3 CALCR CCKAR CCKBR CCR1 CCR10 CCR2 CCR3 CCR4 CCR5 CCR6 CCR7 CCR8 CCR9 CHRM1 CHRM2 CHRM3 CHRM5 CMKLR2 CNR1 CNR2 CRHR1 CRHR2 CX3CR1 CXCR1 CXCR2 CXCR3 CXCR4 CXCR5 CXCR6 CYSLTR1 DRD1 DRD2 DRD3 DRD4 DRD5 EDNRA EDNRB EPOR FPR1 GABBR1 GABBR2 GALR1 GALR2 GALR3 GCGR GHR GHRHR GHSR GIPR GLP1R GLP2R GNRHR GPHRA GPHRB GPR101 GPR107 GPR108 GPR119 GPR12 GPR135 GPR137 GPR137B GPR137C GPR139 GPR143 GPR146 GPR149 GPR15 GPR151 GPR152 GPR153 GPR155 GPR156 GPR157 GPR158 GPR160 GPR161 GPR162 GPR171 GPR173 GPR174 GPR176 GPR179 GPR18 GPR180 GPR183 GPR19 GPR20 GPR22 GPR25 GPR26 GPR27 GPR3 GPR31 GPR33 GPR35 GPR37 GPR37L1 GPR39 GPR4 GPR45 GPR52 GPR55 GPR6 GPR61 GPR62 GPR63 GPR65 GPR68 GPR75 GPR82 GPR83 GPR85 GPR87 GPR88 GPRASP2 GPRC5A GPRC5B GPRC5D GPRIN1 GPRIN2 GPRIN3 GRM1 GRM2 GRM3 GRM4 GRM5 GRM6 GRM7 GRM8 GRPR HCRTR1 HRH1 HRH2 HRH3 HRH4 HTR1A HTR1B HTR1F HTR2A HTR2B HTR2C HTR4 HTR5A HTR6 HTR7 LPAR1 LPAR2 LPAR3 LPAR4 LPAR6 LTB4R2 MRGPRF MRGPRG MRGPRX1 MRGPRX2 MRGPRX3 MRGPRX4 NMBR NMUR1 NMUR2 NPBWR1 NPFFR1 NPFFR2 NPY2R NPY4R NTSR1 NTSR2 OPRD1 OPRK1 OPRL1 OPRM1 OXTR P2RY1 P2RY10 P2RY12 P2RY13 P2RY14 P2RY2 P2RY4 P2RY6 PRLHR PRLR PTAFR PTGDR PTGER1 PTGER2 PTGER3 PTGER4 PTGFR PTGIR PTH1R PTH2R RXFP1 RXFP2 S1PR1 S1PR2 S1PR3 S1PR4 S1PR5 SCTR SSTR1 SSTR2 SSTR3 SSTR4 SSTR5 TACR1 TACR2 TACR3 TRHR TSHR VIPR1 VIPR2 XCR1

Column: jci-134-173537-s204.xlsx-B_Human_orphanGPCR_DRG_array-Hsap
Genes (72): ACKR5 CMKLR2 GPHRA GPHRB GPR101 GPR107 GPR108 GPR119 GPR12 GPR135 GPR137 GPR137B GPR137C GPR139 GPR143 GPR146 GPR149 GPR15 GPR151 GPR152 GPR153 GPR155 GPR156 GPR157 GPR158 GPR160 GPR161 GPR162 GPR171 GPR173 GPR174 GPR176 GPR179 GPR18 GPR180 GPR183 GPR19 GPR20 GPR22 GPR25 GPR26 GPR27 GPR3 GPR31 GPR33 GPR35 GPR37 GPR37L1 GPR39 GPR4 GPR45 GPR52 GPR55 GPR6 GPR61 GPR62 GPR63 GPR65 GPR68 GPR75 GPR82 GPR83 GPR85 GPR87 GPR88 GPRASP2 GPRC5A GPRC5B GPRC5D GPRIN1 GPRIN2 GPRIN3

Column: jci-134-173537-s208.xlsx-Figure_1C-Unnamed_0
Genes (10): ANTXR1 ANTXR2 EDNRB GABBR1 GPHRA GPR137B GPR155 GPR25 GPR37L1 LPAR1

Column: jci-134-173537-s208.xlsx-Figure_1D-Unnamed_0
Genes (10): GPHRA GPHRB GPR108 GPR137 GPR137B GPR155 GPR25 GPR37 GPR37L1 GPRC5B

Column: jci-134-173537-s208.xlsx-sFig8A-KCNJ1
Genes (14): KCNJ10 KCNJ11 KCNJ12 KCNJ13 KCNJ14 KCNJ15 KCNJ16 KCNJ2 KCNJ3 KCNJ4 KCNJ5 KCNJ6 KCNJ8 KCNJ9
